Source: Rummagene, which extracts columns of genes from supplementary tables. Genes are given as human symbols even where the study used another organism, and not in the table's order.

Genes (10): NEUROD1, FGF1, SV2C, SYN2, SYT5, SNAP25, CABP1, FGFR2, LMO3, SH3BP5
Column: CAM4-5-1802-s002.docx-0-Genes
Caption: Table S1. Ten genes and corresponding antibodies used in the study  Click here for additional data file

Paper: PMC4873606
